Paper: PMC3654802
Gene lists read by software from the paper's tables and supplementary files (Rummagene). Names were converted to human gene symbols, whatever the organism studied; row order is not kept.

Column: v1.xml-Table_A1-Symbol
Genes (36): ACTB AFP CNR1 CYP1A1 CYP2E1 DIO2 EFEMP1 FMO3 GAL GALR2 GREM1 HBD HBE1 HBG1 HSD11B2 HSPA1B IGFBP6 INS ITGA7 LBP MMP10 MMP2 MMP3 ORM2 PGF PGR S100B S100G SFRP4 SFRP5 SMPX SPINK5 TGFA TLR4 TRH TRPC4

Column: v1.xml-Table_A2-Symbol
Genes (227): A2M ABCA2 ADAM19 ADAMTS7 ADD3 ADH1C ADHFE1 ADM AEBP1 AHSP AKAP1 ALAS2 ALG2 AMPD3 ANGPTL2 ANXA1 APLN AQP1 ARL4A ART3 ASCL2 ASGR2 BACH1 BCAT1 BCO1 BMP3 BTBD2 C2 CA5B CAP2 CD14 CD44 CD52 CDC25B CDH23 CDHR5 CDK11B CDKN2A CGREF1 CHRD CHRNA7 CHST12 CIRBP CLDN14 CLEC10A CLEC2D CLMP CMKLR1 CMTM3 CNR1 COL15A1 COL16A1 COL5A2 CPE CPT1B CPT1C CREBBP CRYAB CSH1 CTSE CUZD1 CXCL1 CYP2J2 DCN DDR2 DDX19A DES DIO2 DIRAS2 DNAH2 DNM1 DOK3 DPP7 DRC4 DYNC1I1 E2F1 EFEMP1 EHD3 ELOVL2 ELOVL4 EMX2 EVPL F13A1 FA2H FBLN2 FGL2 FMO3 FOXL2 FZD2 GAL GALNT7 GALR2 GAS6 GATM GCH1 GDA GJA1 GLI2 GLRX GNAI1 GNG8 GNPTAB GPX3 GREM1 GSTA1 HAND2 HBA2 HBD HBE1 HBG1 HEYL HMGN3 HOXA10 HOXA11 HOXA9 HOXD10 HRG HSD11B1 HSD11B2 HSPB7 HTRA1 HYOU1 ICOSLG IGFBP6 IL33 INHBA INHBB ITGA7 ITPR3 KCNJ3 KCNK2 KCTD1 KIDINS220 KIF5C LAPTM5 LBP LCN2 LOXL1 MAML3 MAP1A MAP6 MBOAT2 MCOLN2 MGP MITF MLANA MMP10 MMP13 MMP2 MMP3 MT1E MUSTN1 MXRA8 MYO5C NAGLU NAV1 NBL1 NEURL2 NPPA NUP210 NUPR1 OLIG1 ORM1 PCGF1 PDLIM3 PEA15 PER3 PGF PGR PHLDA1 PHYH PKP1 PLAAT3 PLN PLXDC2 POLA2 PPT1 PRLR PTHLH PTPRN2 QPCT RAPGEF4 RBP7 RRM2 RUNX1 S100A4 S100B SCD5 SCG5 SCGB1A1 SCIN SDCBP2 SEMA3B SERPINF1 SERPING1 SFRP4 SFRP5 SFXN1 SLC29A1 SLC35B1 SLC4A1 SLC6A12 SLPI SMOC2 SOX4 SPHK1 SPINK5 ST6GAL1 ST6GALNAC1 SYTL1 TCHH TGFA TGFB3 THBS4 TIMP2 TLR4 TM6SF1 TMEFF1 TRH TRPC4 TSPAN5 UCHL1 WDHD1 WFDC1 WNT1 WT1 ZP1

Column: v1.xml-Table_2-Symbol
Genes (36): A2M AMPD3 AQP1 CHRD CNR1 DCN DES DIO2 DRC4 EFEMP1 FMO3 GAL GATM GNG8 GREM1 HAND2 HBD HBE1 HBG1 ICOSLG KIF5C MMP10 ORM1 PGF PGR PLN S100A4 SFRP4 SFRP5 SLC4A1 SPINK5 TGFA THBS4 TRH TRPC4 WT1

Column: v1.xml-Table_3-Symbol
Genes (28): AMIGO3 ASCL2 BMP4 CHRD E2F1 GAL GALR2 GDA GJA1 GNG8 INHBA KIF5C MXRA8 PHYH PLLP PPT1 RCAN2 RGMA RTN4RL1 RUNX1 S100B SCD5 SDCBP2 SEMA3B SPHK1 THBS4 UCHL1 WNT1
